Paper: PMC12024213
Source: Rummagene, which extracts columns of genes from supplementary tables. Genes are given as human symbols even where the study used another organism, and not in the table's order.

Column: antibiotics-14-00383.nxml-Table_4-Derivatives_1
Genes (5): CYP1A2, CYP2C19, CYP2C9, CYP2D6, CYP3A4
